Paper: PMC10132221
Source: Rummagene, which extracts columns of genes from supplementary tables. Genes are given as human symbols even where the study used another organism, and not in the table's order.

Column: IANN_A_2191003_SM9144.xlsx-Tabelle1-Abbrevation
Caption: Supplemental Material  Click here for additional data file
Genes (245): ACAP2, ACOT13, ADAMTS6, AEBP2, AFF3, AFF4, AGAP1, ANKRD28, ANKRD44, AP4E1, APAF1, ARL5B, ASF1A, ATF2, ATP11C, ATP6V1D, ATRX, B4GALT6, BBX, BCL11B, BCLAF3, BEND4, BICD2, BNC2, BNIP3L, BRWD3, CACNA1C, CALCRL, CBX5, CCNY, CDC73, CDON, CDYL2, CELF1, CELF2, CERS6, CILK1, CLIC4, CNOT6, CPD, CREB5, CRK, CRYBG1, CSRP2, CTDSPL2, CUL5, DCP2, DENND5B, DMD, DMRT2, DNAJB9, DOCK4, E2F3, EIF5A2, ELMOD1, EP300, ERI1, FAM219A, FAM3C, FAM76B, FAM8A1, FERMT2, FIGNL2, FOXF2, FOXN2, FREM2, FRMD4A, FSTL4, FUBP1, FYN, FZD3, GAB1, GABARAPL2, GABPA, GIGYF1, GLRA2, GLS, GPATCH2L, GPM6A, GPR161, GPRIN3, GRAP2, GREB1L, GUCY1A1, HDHD2, HECW2, HIVEP3, HOOK3, HS3ST1, IQSEC1, IRS1, KATNAL1, KCNQ3, KIF26B, KLF9, KLHL29, LAMC1, LEPR, LMTK2, LPAR1, LRP4, LRRC57, LY6E, MAF, MAP4K3, MAPRE1, MARCHF6, MATR3, MBNL1, MBOAT2, MDM4, MECP2, METTL16, MGA, MIEF1, MINDY2, MMP16, MOSMO, MPDZ, MPRIP, MTF2, MTFR1, MYT1, NAB1, NANOS1, NCOA7, NFIA, NOVA2, NR3C1, NRBF2, NRG1, NXPH1, OCLN, OSBPL11, PAK3, PARD3B, PCDH19, PCMTD1, PDS5B, PEAK1, PGAP1, PHACTR2, PHACTR3, PHF21A, PHOSPHO2, PIKFYVE, PLCL1, PLEKHM3, PLK2, PLPP3, POLR1F, PPP2CA, PPP2R2C, PPP2R3A, PPP2R5C, PPP4R1, PRKAA2, PRKAR2B, PRTG, PTBP2, PTPN11, PTPN14, PURA, QKI, RAB11FIP2, RAB21, RAP1B, RAPGEF2, RASA2, RBM26, RBSN, RECK, RFX3, RIF1, ROBO2, RPRD1A, RPS6KB1, S100PBP, SECISBP2L, SENP6, SERINC1, SERPINC1, SETD7, SINHCAF, SLC10A7, SLC16A4, SLC16A7, SLC38A4, SLC6A17, SLC6A6, SLCO5A1, SMIM13, SNX30, SOAT1, SOCS6, SOX5, SOX6, SPAST, SPATS2L, SPRED1, SPTSSA, SREK1, SRGAP1, ST3GAL6, STRN, STX12, SULF1, SUZ12, SYNCRIP, SYNJ1, SYTL5, TAOK1, TBP, TCF4, TEAD1, TIAL1, TLCD4, TLN1, TMEFF2, TMEM170B, TMEM41B, TOB1, TOMM70, TRA2B, TRIM2, TRIP4, U2AF1, UBE2B, UBE2W, UBE3A, UBXN7, ULK2, USP31, VBP1, VCPIP1, VPS33A, WAPL, XIAP, YIPF5, YTHDF3, ZBTB20, ZC3H12C, ZC3H4, ZMYM4, ZNF292
